Gene lists read by software from the paper's tables and supplementary files (Rummagene). Names were converted to human gene symbols, whatever the organism studied; row order is not kept.

Genes (5): IL2 TNF IL17A IL4 IL5
Column: 41467_2025_66878_MOESM1_ESM.pdf-7-CD62L

Genes (28): CCL2 IL12A TNF IFNB1 IFNG IFNA1 IL10 CCL4 CCL3 IL15 CXCL10 CXCL13 IL1B NLRP3 IRF1 CCL11 CD80 IL12B CXCL8 IL6 NFKB2 IL23A TRAF6 CD40 CD86 CASP1 MYD88 CCR7
Column: 41467_2025_66878_MOESM4_ESM.xlsx-SFig_4A-Unnamed_0

Genes (9): IL10 TNF CCL5 CCL3 CXCL10 IL6 IL15 CCL4 CCL2
Column: 41467_2025_66878_MOESM4_ESM.xlsx-SFig_4B-Unnamed_0

Genes (5): CCL4 IL15 TNF CXCL10 CCL2
Column: 41467_2025_66878_MOESM4_ESM.xlsx-SFig_4C-Unnamed_0

Paper: PMC12796313
